Source: Rummagene, which extracts columns of genes from supplementary tables. Genes are given as human symbols even where the study used another organism, and not in the table's order.

Genes (8): CCL11, CCL8, CCL4, CCL1, CCL2, CCL5, CCL7, CCL3
Column: pharmaceutics-15-00516.nxml--CC_Chemokine
Caption: used in further steps. Both the PDB structures and homology models are listed in **Table 3**  Available crystal structures and models of CC chemokine receptorsCCR1intermediateinactiveCCR2CCR3CCR4CCR5CCR6

Genes (6): CCR3, CCR1, CCR4, CCR6, CCR2, CCR5
Column: pharmaceutics-15-00516.nxml--Receptor

Paper: PMC9965785
